Paper: PMC3914586
Gene lists read by software from the paper's tables and supplementary files (Rummagene). Names were converted to human gene symbols, whatever the organism studied; row order is not kept.

Column: BMRI2014-316803.pdf-9-Gene
Genes (5): GAPDH RUNX2 SPP1 SMAD1 BGLAP
